Paper: PMC13672446
Source: Rummagene, which extracts columns of genes from supplementary tables. Genes are given as human symbols even where the study used another organism, and not in the table's order.

Column: 10689_2026_611_MOESM1_ESM.docx-0-Antibody
Genes (7): PMS2 MSH6 MLH1 ARID1A PTEN MSH2 PAX2
